Gene lists read by software from the paper's tables and supplementary files (Rummagene). Names were converted to human gene symbols, whatever the organism studied; row order is not kept.

Genes (8): CD33, CREB1, FLT3, IDH2, IL3RA, MDM2, MEN1, NEDD8
Column: v319.xml-Table_3-Target

Paper: PMC10614720
